Paper: PMC11165403
Source: Rummagene, which extracts columns of genes from supplementary tables. Genes are given as human symbols even where the study used another organism, and not in the table's order.

Column: RA-014-D4RA02780A.nxml--Target
Genes (8): BCL2L1, CASP3, CCND1, IL6, MMP9, PTGS2, STAT3, VEGFA
